Paper: PMC12019605
Gene lists read by software from the paper's tables and supplementary files (Rummagene). Names were converted to human gene symbols, whatever the organism studied; row order is not kept.

Column: 41531_2025_Article_925.nxml-Table_1-Unnamed_0
Genes (7): CCL2, CXCL10, IL10, IL15, IL2, IL4, IL6
